Paper: PMC10897182 (part 1 of 2)
Source: Rummagene, which extracts columns of genes from supplementary tables. Genes are given as human symbols even where the study used another organism, and not in the table's order.

Column: 44321_2023_10_MOESM3_ESM.xlsx-Dataset_EV1-Unnamed_2
Genes (1329): SDCBP, NCOR2, LXN, GSTM3, PDXP, HNRNPA2B1, RIC8A, RPLP1, TARS1, PGM2, DYSF, CALR, DKC1, GMPR2, PLSCR4, FDPS, P4HB, ROCK2, WDR1, GPD2, ELANE, KPNA6, SUMO1, YWHAQ, SYNCRIP, ANXA7, CIAO2A, UROD, BAG1, UBE4B, TUFM, LYN, DDB1, SNX6, SCRN1, LTF, ACTR2, PDCD6, CNP, SERPINB12, FLII, PYCARD, CPNE3, GBP1, DTYMK, GPHN, PSMD3, MAT2A, PDIA3, EEF1G, CD99, EIF2S2, HSP90B1, MAP2K1, UQCRC2, CHMP4B, VNN2, EIF4B, H1-0, PPP6R1, ATIC, UBE2O, DHX9, TXNDC17, EIF3B, CD63, PSMD2, PHGDH, GBE1, HNRNPF, HBM, MACROH2A1, PLAUR, HARS1, ARPC2, RPS2, MRI1, GLDC, PNPO, PFN1, ACAP2, HINT1, ATP6V1E1, ALAD, CACYBP, PYCR3, STAT1, TMSB10, RAB14, ASL, KPNA1, APEX1, ARPC5, USO1, SERPINA1, EHBP1L1, STXBP2, TPM4, DCTN1, CAB39, PSMB4, ACTR1B, CSE1L, GP9, CCT3, NUCLEOLIN, RANBP1, SEC14L4, ALDH16A1, PHB1, CORO1A, ANXA1, ABRACL, COPA, ACYP1, SLC25A3, PSME1, CD14, HBZ, ANKRD35, EIF6, SH3GLB2, AQP1, PSMG1, PSMB3, TANGO2, NUDC, RPL23A, TYMP, S100A10, DBNL, CD47, AP1B1, BIN2, ARF5, ARAP1, LRRC57, LGALS3, PNP, CD59, GOT1, CMPK2, ATP2A3, RPS4X, MMP9, NAMPT, HDDC3, ACTN1, HSPB1, ERP44, CDC27, UBR4, ATP6V1A, BSG, SKIC8, XPO1, PRDX5, CSNK2B, ATP6V0D1, PFDN6, CAT, FAH, ARG1, RPS5, ARHGAP1, ORM1, PSMF1, LMNB1, SNCA, RAB5A, STK24, IMPDH2, RANGAP1, PPP1CB, SMC2, SERPINB2, RRM1, ITGB3, ARHGAP25, ENDOD1, NAPA, HSPA5, CEACAM6, ACTN4, CORO7, HBG1, CEACAM8, LTA4H, GNAI2, PSMB7, NAP1L1, SERPINB5, TCP1, TOMM22, DNAJA4, ATP2B4, ANK1, RRBP1, MYO1F, RAB8B, STIP1, CPOX, COPS8, EIF3E, UGP2, BCL2L15, MDH1, RPE, CARHSP1, PSME2, SND1, CIAPIN1, GSTT1, TTN, ARPC1B, TMEM222, KPNA4, PSMC6, KATNAL2, KTN1, PRDX4, TUBA1B, MTAP, COPS3, ARPC3, DDI2, RPS8, NAP1L4, PDXK, DDX42, PPP2R1B, ATP1B3, ERP29, S100A9, PGAM1, CLDN15, MPST, NARS1, PGM2L1, MIF, HMGN1, KRT6B, GPX4, IREB2, MYO18A, ACTBL2, AP2M1, SERBP1, GDI2, ASAP1, ACTB, PTMA, HDGF, PSMB6, PRDX2, EZR, RPS25, HBA1, ALDH9A1, BLVRA, WDR91, PTRHD1, PPIF, NPL, APOA1, CD44, GNG5, ATG4A, CAPNS1, PTGES3, CFL1, FNTA, GMFG, GMPPA, DNPEP, GABARAPL2, TF, EIF5B, PSMC5, CSTB, ITGA2B, CALCOCO1, PRKDC, EIF2S1, EIF4G1, HAGH, ALOX5, DNAJB2, DCXR, ERO1A, DNAJA2, UBE2V2, AHCY, PPP2R1A, RABGGTB, ARHGDIB, YWHAZ, PPIB, SNX5, VDAC1, DNAJB1, TMOD1, EVI5, FKBP4, PPM1F, PGD, PGM1, PKLR, LSP1, NME1, PPP2CA, FEN1, COPS2, MTURN, HNRNPL, NSF, ETF1, TBC1D15, EIF4H, PEA15, IQGAP2, TLN1, HSPA9, KIF5B, XPNPEP1, BAG6, RFESD, TSN, LANCL1, COPB2, ENOSF1, A2M, PTPN11, TERF2IP, CUL2, MINDY3, PPIA, ITGAM, RAP1A, GLRX3, ABCG2, CLIC1, HNRNPU, CYB5A, SOD1, ANPEP, GRHPR, TSC22D4, HBQ1, IPO9, HSPH1, COPG1, TIPRL, LSM2, UGGT1, HUWE1, NT5C3A, DCTN4, AHSP, PPIP5K2, TAOK3, AIF1, PCBP1, SKP1, SEC22B, FAM111B, KMT2A, DNM1L, PPIL3, DLD, RPS26, NSFL1C, SPTBN1, PPP5C, SELENBP1, HP1BP3, VAT1, PHPT1, YKT6, RAB10, YBX1, ABRAXAS2, HSPD1, S100A4, GYS1, NPC2, SRP14, RPS3A, COTL1, XPO7, APRT, PSMA7, CIAO1, SH3BP1, PAICS, CTSB, PLBD1, RPN1, NECAP2, PTBP1, NIF3L1, GBP2, ARHGDIA, GID8, LRRC59, TUBB, GOT2, GPI, EPS15, MANF, STAT3, CLTC, CYB5R3, BZW2, FTL, CMPK1, ANXA5, C1QB, RHOG, NANS, OPTN, ZC3HAV1, ALB, PAFAH1B3, AP2A1, CUL3, CSNK1A1, ASPSCR1, TTLL12, RAD23B, PGP, PFDN2, CAST, RPS21, EIF3A, PSMD5, ADH5, HNRNPK, USP47, MAGOHB, AGFG1, TPM3, VCL, MDH2, DCTN2, PSMA4, ISG15, GNL1, APMAP, RACK1, PURA, TARDBP, TMBIM1, ATL3, BTF3L4, HEBP2, PRDX1, MVP, GMPPB, UROS, RAB5B, REXO2, F9, SLC1A5, ELOC, UBE2V1, PEF1, TOR1AIP1, PKP1, GMPS, NCF2, EIF3I, PICALM, AZU1, FGG, CAPG, GPX1, RTN4, PFKM, TMEM205, RALA, SYK, RAB1A, QDPR, ACAT1, VCP, ADRM1, TMSB4X, CCDC124, ENO1, NME2, DSC1, ATXN3, GCHFR, COPS7B, RHAG, IFI35, BLVRB, AMPD3, TSPO, VAMP3, CD163L1, LYZ, PFDN1, PGLYRP1, APIP, CDV3, FYB1, S100P, MAP2K2, TMED10, PIR, RPL4, CKAP4, GSR, AP1M1, VAPA, NUDCD2, RETN, SERPINB10, PSMG4, SSR4, G6PD, RGS10, NCF4, NHERF1, EPB42, HDHD2, RNASE2, PDCD6IP, CA8, NQO2, PHB2, PARVB, THOP1, KPNB1, COPZ1, CRLF3, MMP8, ROCK1, BID, WBP2, PSMD10, PPP6C, NAPRT, DNAJB4, APOD, EIF3L, FKBP5, CDC37, FGB, CCDC6, RSU1, CXCL8, PGK1, ANP32B, ARF4, GGACT, ENO2, SEC14L2, USP5, PPP2CB, IGBP1, SLC2A1, CTPS2, GLUL, PRPSAP2, MAP3K5, RUVBL2, LASP1, UBA5, LRRFIP1, PPBP, VARS1, UCHL3, NAGK, VBP1, GLO1, SUN2, ATP6V1B2, PACSIN2, PIEZO1, HBG2, TPD52L2, GNPDA1, NNT, FGR, LANCL2, LPIN2, HSPA4, MSN, CAPZB, RO60, HNRNPR, RPL18, SACM1L, SLC4A1, PRPSAP1, ADISSP, EIF4A2, RPS6KA3, IAH1, TBC1D17, BOLA2, ASAH1, BEND3, VIM, DCTN5, PYGL, RABGAP1L, DECR1, PAK2, HCK, CAPN1, AHSG, PPP2R5D, TBCA, STRAP, IDH1, SPTB, ESYT1, SORD, KARS1, THG1L, MAPRE1, STAM, UQCRC1, WDR81, ANXA3, PLS1, DPYSL2, MYL6, MAPK1IP1L, VASP, PSMD9, FARSA, ACTR3, CD2AP, LAMTOR5, EPX, EIF4E, ARHGEF1, PSMC1, PPP4R4, CYBA, MTPN, MTOR, LMNA, WARS1, GUK1, CZIB, TNS1, DCUN1D1, RPS18, LCN2, GFUS, TUBA4A, PARK7, PITHD1, CANX, ATG7, GSDMD, RAB6B, CNDP2, PDIA4, ACTR1A, SQOR, PTPRJ, STMN1, ARCN1, HK1, SRCIN1, METAP2, YWHAG, TMED9, HSP90AB1, CMBL, GSN, PSMA6, LAMP1, BASP1, VDAC2, HGS, CUL5, PSMB8, CDA, PSMA1, GMFB, COX4I1, RARS1, S100A6, RAB3D, RPS12, SLC30A1, GSTP1, ATP5PO, TXN, GYG1, HEBP1, ALDH2, ITGB2, FH, SGTA, MAT2B, SURF4, TPM1, GSTZ1, EIF5, SNAP23, GAPDH, FGA, RPN2, EIF3K, CPPED1, GLIPR2, PTPRC, CHMP2A, IMPA1, PDCD10, CP, PRTN3, EIF4A1, GLMN, MTHFD1, SERPINB1, UBXN1, FN3KRP, KCMF1, PCNP, ADA, CASP3, RNPEP, PTPN7, CA1, UCHL5, PADI2, NPM1, NUDT5, STAT5A, PREP, ABHD14B, PRKAR1A, CAPZA1, GDI1, PA2G4, PPME1, CAD, AP2B1, CBR1, ALDH1A1, IST1, CRK, RAP1B, PLIN3, PDHA1, TALDO1, SERPINB9, HADHA, SRSF2, TPI1, CUTA, DPP3, CAP1, TMPO, SERPINB6, SAMHD1, DARS1, TXNRD1, PIP4K2A, AIDA, TFRC, RPS6, RILP, UBE2M, BPGM, HLA-B, CA2, DCD, ADD3, RAB3IL1, CAVIN2, SIRT2, HSPA8, HSD17B10, PLP2, UBA3, LRRC40, GET3, FLNA, HSD17B4, ECH1, RPLP2, CHORDC1, LZIC, ARHGAP17, S100A12, HMGB2, RUVBL1, DCTN3, AFG3L2, LDHB, COPS9, FCHO2, UBA6, H1-5, ABCC4, DAZAP1, RAC2, CCS, OLA1, AK1, CHMP5, ERMAP, ZYX, SLC40A1, IVL, PUDP, APPL1, C3, HLX, REEP5, RPIA, SPTAN1, RTCA, PKP2, VPS37C, PKP3, PRPS2, EHD1, ATP5F1A, YOD1, UBE2L3, F13A1, NUDCD1, HMBS, RPL11, SOD2, ATP6V1G1, MVD, ATP6V1F, PSMD6, APOC3, SLC14A1, RPS17, SDCCAG8, BUB3, GLOD4, SLK, DERA, CLU, LDHA, HNRNPC, STOM, DSG1, GPATCH4, GTPBP1, CTSD, GCLM, TBC1D24, PPCS, FAF1, ANP32A, ANKFY1, TSG101, PFDN5, HFE, JUP, PSMC4, ARHGAP4, RPL17, DYNLL2, PLSCR1, CISD2, LIMS1, ECPAS, IMPDH1, CYBB, CDC42, CPNE1, ADD1, CLNS1A, FKBP1A, CA3, SH3BGRL3, EFHD2, UFC1, LRRC47, AAMDC, FECH, KEL, XK, RAB35, GLRX, PRDX6, ALPL, TXNL1, S100A11, ACADVL, DNAJC8, C1QBP, DNM2, RPS3, WNK1, OXSR1, MYH14, HSPA2, PSMC3, LMAN2, SNX2, HEMGN, PCNA, SNRPD2, YWHAB, RPL5, PSMD12, ACSL1, ADK, PSMC2, PROS1, SLC3A2, MYH10, BPI, IDH2, NMI, DCPH1, RP2, GNB2, RPL12, CCT6A, PSMD7, USP14, PLEC, COASY, GFM2, MNDA, PLPBP, ME2, PEBP1, GLRX5, PSMA3, STX12, RNF13, SMIM1, CYRIB, CCT2, RNASE3, RAB7A, RPL13, OTUB1, CSRP1, CSTA, SFPQ, ICAM4, PIP4K2B, PKM, MAPK14, LMNB2, DPYD, DYNLL1, RPSA, HPRT1, DENR, VTA1, APEH, ACO2, PFAS, TMCC2, DHRS11, CTSL, CHMP4A, CDK6, ANXA4, PEPD, GAPVD1, ADD2, RPL10A, AGO2, CARM1, SMARCA5, GANAB, DDX17, ACO1, LHPP, CS, SFN, RPL14, EEFSEC, AHNAK, LBR, EIF3M, UQCRB, CBX3, H4C1, RDX, USP15, FN3K, PPP1R7, NAE1, UBE2K, GMPR, PTPN6, GNB1, ACTG1, GPS1, EIF3F, EEF1B2, AARS1, HSPBP1, SRXN1, BPNT1, RAN, DSP, COPS5, PSMD13, PSMB9, PSMD8, MIEN1, PSAP, ARHGAP29, TKFC, RPS14, RPL7, PPP6R3, CCT5, VAPB, TNPO2, MYH9, HNRNPA3, CCT7, CTSZ, CLIC2, CCT8, PDLIM1, SRRT, GGCT, CARS1, ACHE, WDR77, TPP2, ATRIP, RAD23A, ANXA11, PPA1, PGLS, MGST3, CASP1, COPS7A, RPS19, CNRIP1, PSMB2, SSB, FSCN1, UBL4A, CAND1, MPO, IQGAP1, HDDC2, SCFD1, YARS1, HLA-A, PFDN4, TMX1, BROX, ILK, ATP6V0A1, POF1B, SLC29A1, LCP1, EIF3J, RPS20, YWHAE, ADSS2, EEF1D, MCM3, MAPK1, TP53I3, ITGB1, GCLC, CYBRD1, PDAP1, SPPL2B, HMOX1, VPS35, STX7, PRPS1, FBXO7, NACA, PANK2, PPM1A, GCA, TAGLN2, APOBR, DNAJC9, PITPNA, PPIL1, IPO5, MCTS1, DCAF11, RAB6A, ANP32E, MAP2K3, UBA1, HSP90AA1, AK2, PSMG2, USP7, HYOU1, UBE2L6, MINPP1, TMT1A, NUTF2, GSTO1, IPO7, CORO1C, TGM2, RABGGTA, INPP5D, PDIA6, VTN, CCT4, PRMT5, IDE, RAP2B, RIDA, PRDX3, MPP1, MUC19, OSBP2, ATG3, GGH, CTSS, PCBD2, PITPNB, PSMA2, QNG1, DNPH1, CRKL, PTPA, WIPI2, TPT1, NR2C2AP, DEK, NAXE, ADPRS, HBB, TATDN1, ALDOC, NDUFS1, STAMBP, NRBP1, SMYD5, CAPZA2, ATP5F1B, GP1BB, TBCEL, ILF3, COPS6, TXNDC5, EIF3D, CNN2, PABPN1, AHSA1, CUL4A, PSAT1, LGALS1, F2, DST, CCNDBP1, TWF2, UFM1, COPG2, GRN, APOB, TPP1, PADI4, NEDD8, COPS4, CLTA, PSMD1, TMED7, EEF2, CD177, PCMT1, RBM8A, EIF2B2, RAB18, CHIT1, CTSG, PMS2, ATP6V1C1, HNRNPD, TRIM21, ASMTL, NPEPPS, ARIH2, RNH1, DBI, C9orf40, EPB41, PDE12, PSMD11, ATP2A2, OSTF1, STMN2, TKT, RNF123, ESD, NUDT21, ABCE1, VNN1, FKBP3, FERMT3, ACAT2, HBE1, RAB8A, PLEK, ATP7A, SKAP2, HECTD4, PSMD4, PSMB1, H1-10, ADSL, ITPA, PRKCSH, RIMOC1, SUGT1, ABCB6, GNG2, EPRS1, CTSC, HK3, RPS28, S100A8, GBP5, DOK3, LAP3, AASDHPPT, PPP1CC, XRCC5, GYPC, USP24, VAC14, CUL1, PSMD14, YWHAH, F10, ATP5ME, KCTD12, CASP14, ERH, HBD, ACLY, ATP5F1D, MARCKS, RPL22, FASN, TRIM58, RAB21, CLIC4, SPTA1, FTH1, PAFAH1B2, NIT1, SCRN2, SUB1, UBAC1, PDCD5, CAMP, BANF1, CALML5, BLMH, B2M, ATG4B, DPCD, GSS, TSNAX, PAFAH1B1, HADHB, DNAJC13, DMTN, VDAC3, PAXX, MT-CO2, NDUFS3, AKR1A1, MYL4, PRKCD, XRCC6, ABCF1, ATP6V1H, NIBAN1, FLOT2, FABP5, PLAA, SRI, PFKL, TNPO3, MYDGF, TNFAIP8, NADSYN1, ANXA6, ACAA2, EPS15L1, ISOC1, AIMP1, PPCDC, BAX, RAB5C, SH3BGRL, ACP1, ILF2, PSMB5, PSMA5, TTC38, HSPE1, BCAM, TNPO1, NIT2, DIAPH1, SSRP1, GYPA, HNRNPM, TSTD1, FAM114A2, AGL, HNRNPH3, TTR, FLOT1

Column: 44321_2023_10_MOESM5_ESM.xlsx-Dataset_EV3-Unnamed_2
Genes (2141): NEO1, CRISP3, TBCB, CCDC126, GALNT10, FCGRT, CRKL, COPB1, ATM, TMPO, MCM7, PSMA2, APRT, MACROH2A1, ALDOB, CD93, LILRA3, CAPG, RANBP2, PON3, SEMA4D, SELENOP, BTD, STX5, A1BG, DSG1, RALB, KLKB1, CLU, DDOST, LGALS1, GCLM, PPIF, DHX9, IGFBP3, IPO9, OSTF1, NAXE, ASGR2, CYTL1, PRSS3, NOP56, MAPRE1, STOM, ELOC, UBE2V2, SF3B1, PIP4K2A, FGL1, AP1B1, PPP2R1A, UBXN7, VIM, DMGDH, NENF, PARK7, TNFAIP6, CRTAM, RPL38, OXSR1, CDSN, AK2, FGB, ADM, ITGA11, CAND1, FCN1, ERICH3, DSG2, ARSA, PAFAH1B3, FCN3, L2HGDH, HNRNPF, EXT2, OLFM1, HK1, HTRA1, BMP1, DBNL, RTCB, CHMP6, CLIC4, GP1BB, GPS1, STK24, RHOG, MTAP, RAN, APCS, EHD3, ESYT2, PCNA, EXOSC10, RBM17, SLC16A1, CFHR1, PSMD3, C8G, PEBP1, PITPNB, ANGPTL6, BID, TPR, GPNMB, SOD1, ARFGAP3, GTF3C5, PGLYRP1, CPN2, LONP1, VPS35, COL6A1, ZNF326, PSMD12, CCT3, EPHX2, COPA, MAP7, ADA, RNASET2, RIDA, HYAL1, COL15A1, B4GALT1, PSMD9, GDI1, NAGK, EMCN, ADGRF5, SERPINB10, BTK, EIF4A1, CPA1, HCLS1, DDB1, VNN1, ABI1, CCDC171, HLA-A, RPL19, RPN1, RPS3, ENDOD1, GOLM1, TNNC1, CPN1, CPSF7, MRPS21, RNH1, RGCC, API5, HMGCR, QDPR, EPB41L2, RAD23A, CTSS, DNPH1, OTUB1, FXR2, PAM, RDX, P3H1, LILRA6, FOLR2, EMILIN2, FCRL5, PRNP, CNOT3, PRF1, PROS1, RRBP1, CR2, COL11A2, SLC2A1, C1S, PCYOX1L, ASL, CAP1, HEXB, PABPC1, PLEK, CCN2, RUVBL1, AFDN, RPL4, PARVB, PIK3IP1, RPL22, MPO, PTPN18, C5, FAM107B, ADGRE3, ECI1, COL5A1, PRPF31, FCN2, SH3BGRL2, NME1, EHD1, PRL, C6orf120, EGFR, ATP6V1A, TCN2, RGN, HRG, MMP2, MDH2, CNTN1, GCLC, THY1, PRPF3, GMPR, CASS4, RASAL3, MASP1, FLII, AHSG, COL1A2, CAPN2, ICOSLG, SHPK, PRKAR1A, G3BP2, MAN1C1, TSN, LRCH4, TPI1, MATN2, UFL1, ENPP2, RAC1, SKP1, GRK6, FBLN2, GDF2, AMBP, DCUN1D1, HAMP, SERPINA6, C19orf33, HAVCR2, FBLN5, SERPINA4, FBN1, DAPP1, ITGB3, SCD5, GLYR1, ZAP70, H6PD, SMS, PYGL, ELOB, SLC4A1, CD5L, HNRNPH3, PSMC1, SERPINA11, EXTL2, HSPA5, SNX1, LILRB2, SGTB, WDR82, TSG101, TBL2, NTM, CFH, REG3A, GFPT1, PDLIM5, FUCA2, DBN1, NACA, BPIFB1, PPT1, XRCC5, STAT3, COL18A1, GSS, TKFC, HSD17B4, STAB2, TLN1, NFATC3, PGD, IDH2, MARK2, YWHAE, SPINT1, LSS, UBE2V1, ORC6, SORD, VTN, MSN, GPX3, BCAS3, PRDX1, ARL8A, TF, LAMA2, TSKU, LILRB5, PRPF19, UBA7, ARPC3, PRKDC, ACAA2, TPD52L2, DDX5, BCHE, CCDC88A, NUP155, SFSWAP, ANXA1, PSMF1, SYNCRIP, ERH, ANXA5, RPL10A, HBD, FAP, RAB8B, S100P, FGG, PSMB3, DAG1, PSMA4, AMPD2, GAPVD1, FGF23, XPO7, MTA2, CPNE3, TAF10, ADAMTSL4, PLOD2, CARMIL2, STAT1, DHX15, RPLP1, RAB2A, CDK6, CD59, VCAN, GBP2, NUDT3, CLASP1, NSF, GMFG, NOTCH1, SLPI, RBM25, MDH1, VDAC2, SLC7A5, PTMA, VWF, ABCF2, QPCT, ANGPTL4, THBS3, DNAJC3, CDH6, EFNA1, DBI, HBG1, ECH1, VARS1, NPTXR, PRG4, NRP2, ILF3, PGM1, PIGR, HIGD1A, ADGRL4, PYGB, DNM2, MYH9, FTH1, F9, F2, IFI35, CCL14, VPS13A, F11, ACP1, RPL11, ADAR, AXIN2, UCHL3, RPS20, CPSF6, FAM162A, ANG, CNOT1, SSC5D, ISOC1, ICAM1, VWA1, LRG1, CHIT1, HSF1, PSPC1, RPS26, VPS13D, PLXDC2, SLURP1, SEC22B, NUP62, CZIB, NAT10, MRC1, SERPINA1, FAR1, MAT2B, DPYSL2, SPTA1, CAMK2A, FABP1, THBS2, DNAI4, LIPG, SYTL4, SNRPE, DARS1, SERPINB9, FTL, H1-5, RELN, ATP5F1B, GEMIN5, HGFAC, DSC2, ALB, TMED10, HELLS, KARS1, PGAM1, EPS15, GATAD2B, GCG, PON1, MOV10, DMTN, DNM1L, HP, NUCB1, CST6, GBP1, ORM2, CFHR3, SIRPB1, PACSIN2, PTBP3, PRKG1, A2M, CILP2, PLS3, FASN, NR3C1, CAB39, PSMC4, NCAM1, DCBLD1, SLC35E1, UNC45A, LCAT, CPB2, AGRN, RAB3GAP2, HSPA13, ZNF316, GKN1, MESD, LIPC, NAP1L1, GPD1, TRRAP, CDS2, ACAT2, RCOR1, GEMIN6, MANBA, LIMS1, ATP2A2, TMX1, PTGES3, ITGA2B, ARHGAP18, CP, PDCD10, PAPLN, FH, UGP2, GCA, SCP2, NRBP1, SEMA3F, ENSA, ORM1, GGACT, PTPN11, MARCKS, RBBP4, ANP32B, PRPF40A, NOTCH2, RASA1, ENO3, PSMD7, MEGF8, DST, PEX11B, SRSF2, C1QA, CCT6A, WDR5, TAF6, IQGAP1, TPT1, COL6A2, CDV3, EFHD2, C4B, ICAM3, NCAN, LAMP2, RPL7A, LYVE1, IGFBP2, NEDD8, F13B, KYNU, FYB1, NEDD1, PDCD1LG2, FUBP1, TNIK, XPO1, SNX6, ZNF24, RAB6A, MGAM, HNRNPM, SLC3A2, REG1B, SERPINB6, MMP19, CPSF1, HCFC1, PZP, SCYL1, SLC25A3, CXCL12, CDKN2AIP, DCTN2, C7, RPL37A, BST2, ABCF1, CDHR5, APBB1IP, PITHD1, ANK1, ACAT1, SEMA4A, TFG, HSD17B7, LAIR1, KCTD12, CXCL16, ME2, BPI, DDAH2, ADSS2, RMP64, SMARCD1, EPHA4, KPNA1, SERPINA12, ITIH4, DCD, CHL1, ERP44, PSMA3, C4BPA, HEBP1, LUC7L3, GLOD4, PSME1, GZMB, SF3B3, GNL3, VMO1, PTPMT1, SMC4, ACTR2, SPN, FAM20C, ACTB, ST8SIA4, CTR9, B3GNT2, TRIM32, PTPN6, SDR39U1, ADRM1, BPNT1, YTHDF2, TXNDC17, TPP2, MEGF10, KHDRBS1, NCF4, PTPRJ, HSPE1, MAPK1, MAZ, NASP, NIPBL, RAB10, AMDHD1, AK1, HNRNPK, TMSB4X, APEH, MAN2B2, CSF1R, HSPD1, KIF4A, ZG16B, COPG1, ACAA1, CD27, GCN1, ISLR, CCT4, RPL18, BOLA2, RSU1, GPATCH8, CDC37, RPL15, NPC2, DLL1, GALNT6, CD3D, ARMH4, ATP6AP1, OLFM2, PRDX4, HBZ, PDAP1, MCM3, LAG3, CORO1A, SCAF4, PFN2, CD36, STT3A, MCTS1, ALDOA, SPON1, MYL9, HPRT1, SIGLEC7, LMNA, CD44, CDH5, PHGDH, STIM1, F8, BCAS2, PRDX3, RPS13, INPP5B, ADD3, APOB, IDH1, GDF15, CCAR2, SEMA4C, SF3B2, CKAP5, GBE1, F7, NQO2, RDH11, SNAP23, STRAP, STX11, ACO2, ALAD, LARP4B, CLINT1, IL6ST, FBP1, KMT2B, PKP1, PRPF4, PLTP, RPL3, SEC61B, RAB32, PSMA5, DCPS, JCHAIN, LSM2, PPP1CB, TRPC5, ZC3HAV1, SKAP2, GP6, GNPTG, LRBA, SRP54, CENPV, ARL8B, LSP1, NNMT, INPP5D, RAB1A, SFPQ, MET, UBE2L6, PLA2G15, NNT, PPP1R12A, DDX17, IDS, RPL29, SIT1, CSTF3, ADNP, CFI, WAS, RPS24, COPE, YWHAH, DUT, HAT1, NT5C3A, COPS3, VAPA, RPL17, PSMD6, NUP58, GLA, RGS10, HLA-B, PRKAR2B, OLFM4, NIPSNAP1, AKAP12, BASP1, TNFRSF1A, TGFB1, MAN2A2, MTURN, SNTB1, PFAS, DDI2, RASA3, IDH3A, ILF2, ARF6, PURA, IL6R, XPNPEP1, RBM26, CXCL9, RPL14, PTGDS, CS, AHNAK, S100A12, IPO7, RPS2, STXBP2, PPP1CA, TCP1, CDH1, GRHPR, CAD, RPSA, DCTD, TNFRSF1B, TIMM44, CLIC1, PARP1, SERPINE1, LMAN2, DCTN1, LIMD2, SAA4, TFRC, GOLIM4, UMOD, QKI, VSIG4, ABAT, ARRB1, IMPA1, MAN2B1, NONO, AHSP, LCK, PDIA5, MMP8, NTS, GP1BA, SLTM, RBM39, FABP3, MLEC, PPP1R14A, TBC1D13, GART, CD48, IMPDH2, TIE1, GUSB, LDHB, RAB3GAP1, RPS28, CCAR1, FIP1L1, BHMT2, CPB1, PNPO, DNPEP, S100A6, PSMB2, MTHFD1, EPB42, CD34, TWF2, SMARCA4, FKBP3, RPL8, RPS5, MYO1G, RTN4RL2, ANTXR2, FGD3, APOA1, GNG5, ARRB2, PLOD1, C4A, ZRANB2, FUCA1, HMBS, IGFBP7, PREB, RBX1, CST3, IVL, LILRB1, TBK1, ECM2, S100A4, SVEP1, RFC4, SEMA7A, PNP, TMT1A, PRUNE1, LUM, CHMP4A, USP7, OLFML2B, HEXA, GSPT1, RPL24, NAPA, APOF, LFNG, HNRNPU, STX7, BIN2, PRPF38A, CALML5, HMGCS1, ATP6V1B2, FCGBP, FLOT2, GALNT1, VTA1, ADD1, COL2A1, CHORDC1, RAD23B, ADAMTS13, GMPPB, EIF3L, CD163, CHKB, CPQ, PYGM, FLRT3, HMCN2, ABI3BP, PPIA, BAZ1B, EIF4A3, ZFR, PCSK9, ENPEP, RPS17, FERMT3, SELPLG, HNRNPA3, GSK3B, RPL10, RPS6, KIFC1, RPL7, PTPRB, BLMH, STK10, ESD, POSTN, PTCD3, CNDP2, XPO5, GTPBP4, XAB2, RPL27, NUMA1, ACTR1A, WAPL, STAB1, PRAP1, NIF3L1, C8B, CHGA, AHSA1, SH3BGRL, EFEMP2, TAGLN2, SERPINA7, PCDH9, APOC4, YWHAQ, G6PD, TCERG1, HSP90B1, PDXP, NPLOC4, OIT3, MATR3, SMPDL3A, AP1S2, TAGLN, ACLY, EIF4B, TARDBP, LEPR, CORO1C, EFEMP1, RPL35A, CNN2, NPL, TOR1A, ITM2B, IGFBP5, GLO1, APOC3, PSMB1, TOP2B, PEPD, PMEL, VPS16, ITIH3, PCSK6, PTPRG, USP15, RAP1GDS1, IAH1, PPP1R10, PTPRM, GSTO1, PRPF8, PAICS, MTA1, HNRNPAB, NFKB1, RPL32, EIF4A2, LGALS3, REG1A, CLTC, CCNK, CTSF, CYB5A, F12, OLA1, APOH, HNRNPR, REPIN1, CA1, NUDC, PTK7, TUBB, MIA3, LMAN1, PSMB8, HSPA4, YBX1, GRN, CRNKL1, NUP50, MAGED2, FHL1, PAFAH1B1, TXNDC15, SLC25A11, CALCA, SELL, SUMF2, FLT4, EEF2, C4BPB, GPX4, ENO1, ATP6V1E1, TTR, ACTG1, LYZ, PFN1, PSMD11, PDLIM7, PEAR1, PILRA, IGFBP4, SIL1, FKBP1A, PRCP, MYL6, CTSA, CAPNS1, SMC2, ALOX12, ITIH1, MSRA, MAN2A1, VCL, PA2G4, ALDH2, CSE1L, SPTLC1, UBAP2L, HSPB1, CLSTN1, CFD, NIT2, PDE5A, CYRIB, PRPSAP2, EFTUD2, RPS9, CAT, BHMT, SPP2, HPX, TFPI, ZNF281, ANGPTL8, C9, VEGFC, ACE2, KANSL3, RBM23, GSN, LIMA1, MCAM, MKI67, MAT2A, AGR3, LBP, RPRD1B, RPS8, DERA, NRCAM, TUBA1B, FDPS, TNN, LSM12, FCGR3A, PSMD5, PDCD6IP, SFXN1, IGF2BP3, CALR, RPS12, RNF20, KDM3B, LTBP4, SRGN, APLP1, ADA2, RANGAP1, DLD, ANXA6, MANF, RBM4B, CAPN1, PTPRS, SAA2, RALY, ADAM10, LAP3, LMNB1, CPD, B3GNT8, EIF4H, PDS5A, ACP5, GALNT2, NKRF, CHD4, VASN, GSR, SEMA4B, CYB5R3, KDM1A, TANGO2, PAFAH1B2, MYDGF, GNB5, CTSC, NIBAN1, AP1M1, DIAPH1, CTSZ, PLXDC1, RPL18A, RPS15A, TNXB, UBA1, SERPING1, RUVBL2, SND1, HLTF, PXDN, GNAI2, ALDH9A1, XPNPEP2, RB1, HNRNPLL, SERPINH1, F13A1, TGFBI, BAAT, ACAN, NCAM2, PTPRF, APEX1, VASP, SERPINF2, VDAC1, ART3, PREP, STMN1, ROBO1, KIAA0513, COPZ1, FAM3C, EIF4E, PGK1, PRG2, MBL2, CTSD, ACO1, LSM3, SPINK1, APOM, CPSF3, CPPED1, ADGRG2, MSLN, SOD2, CFHR5, ARPC2, RPS21, ATF6, PRKCSH, ADH1B, KDR, ARFGAP1, CTSG, RBM14, POMC, CETP, VCP, PRKCH, ALDH16A1, IL18BP, RPN2, ANXA11, C1orf56, APOC1, RPL34, CAMP, GDA, HSP90AA1, EIF2B1, NGLY1, RNPEP, SF3A3, CDH2, PEA15, CAMK1, CPT2, HK2, BPGM, KTN1, ARPC4, ENO2, AMH, COLEC11, PRTN3, FKBP4, GC, VPS33B, ARHGAP1, CDK1, HNRNPC, COL12A1, NEXN, KPNA2, CELF2, ALDH3A2, FASTKD3, NIN, OPTN, SEC13, PFKL, ATP5PB, IGDCC4, FLNA, ADAMTSL2, DPP3, NUCB2, GET3, MED16, CALD1, MERTK, COMP, PCOLCE, ATP2C1, RBP4, SERPINC1, PTX3, EMILIN1, RBM10, GLG1, MVD, TOM1L2, CCL16, MMP9, USP34, CILP, SRSF11, NPEPPS, PSMB5, PRKCB, BCL11B, PRDX6, HIBADH, CDH11, DSC1, IL1R2, TYMP, RBM4, CAPZA2, IST1, CRP, VPS26B, L1CAM, GOLM2, MGP, SRC, PF4V1, ESYT1, SHBG, SPP1, PSAT1, PNLIP, ATP5F1A, SMN1, TRA2B, NPM3, ATL3, RAB21, TXNL1, TTN, PHF3, FCGR3B, RAB27B, FSCN1, TUBB3, HPR, PSMD4, LSAMP, TCN1, HSPA8, HP1BP3, STC2, CPS1, USP5, TXN, PLA2G2A, GPC1, C1RL, CD300A, IGFBP6, CA2, P4HA1, SCAMP2, NAPRT, IGF2R, PDGFRB, IGFBP1, ELAVL1, PHB2, MED24, PRKACA, NOTCH3, WRNIP1, HNRNPA0, RAP2B, ANXA7, WFIKKN2, GSTT1, SRSF7, TUBA4A, TAOK1, PRAF2, LAMB2, FAM168A, MCM4, UBASH3B, XRN2, PLXND1, C1QB, CUL1, COTL1, ALDOC, ADAMDEC1, APOA4, EPRS1, ARFGAP2, DENR, OLFML3, RPL23, MASP2, CMIP, LY75, CNDP1, NRGN, IGFALS, CBR1, RCN1, ATF6B, GLIPR2, CALU, NAPG, ACTR3, HAGH, LTF, WDR1, RGS18, ITGA2, PTPRK, HNRNPUL2, RPL28, RANBP1, RAB7A, ATP2A3, HIF1AN, ELMO1, CRELD1, HMCN1, FCMR, CYCS, ENPP7, ADIPOQ, COL17A1, ERAP2, ACSL3, PPP6R1, FSTL3, CPT1A, PCOLCE2, GRB2, METTL13, SH3BGRL3, CTTN, SSR3, SRSF1, PCYOX1, MMRN2, SEC24C, RPLP2, VAT1, CSTB, TXNDC5, ARPC1A, OAF, LASP1, SHMT1, HIBCH, PGLS, SCG3, DBH, GNB1, SCAMP3, NAGLU, TAOK3, RAB18, IGF1, AK3, SERPINA3, AFM, IGF2, ZYX, EEF1G, DNM1, PLXNB2, EDC4, GNA14, FCGR2A, MANSC1, HYOU1, CTBS, ST3GAL6, ANXA3, ABCD3, SNRNP200, PUM2, BCAM, RNF40, CA3, COPS2, HNRNPD, SCAF8, AQP1, PAK2, SYK, MYRF, GYPA, YOD1, FABP5, CFP, STON2, KCNK2, NUP153, MED31, PLIN3, ARHGDIA, RPL21, PF4, PUF60, IHH, GYG1, LRRC59, ACADVL, LDB1, MAPK14, RPS23, INHBC, GGCT, EXOC5, RBBP7, EDF1, DKK3, LCP2, SYMPK, AMY2A, PTPRC, CSK, CRYZ, KHSRP, NAGPA, EML2, APOL1, ADH5, CHAD, TXNRD1, CAVIN2, GMFB, RPS3A, COLEC10, STK26, NIT1, PGLYRP2, NHLRC2, ENTPD5, IQGAP2, S100A9, PCMT1, PCNP, YARS1, MTMR12, FMOD, ECE1, ANP32A, SIN3A, ME1, FKBP5, PRDX2, CSTA, RPL12, CSRP1, SACM1L, CTSH, COPB2, CACNA2D1, VPS18, SERPINA10, FHOD1, TRIM4, ABRACL, CFHR2, PPM1H, TAF5L, MGLL, ASAP2, ATP6AP2, GTF2I, PKM, ACE, NSDHL, CHGB, TGM2, CHST3, LGMN, APMAP, C3, EPHB4, ADAM15, RBM8A, TARS1, P4HB, TCL1A, PLAT, HABP2, LPL, PSME2, B4GAT1, PLA2G7, WFDC2, RPL5, TOMM22, SMC3, NOCT, LCN2, PSMA7, SNED1, F10, AKR7A2, TIMP2, MPST, PDIA6, LPA, YWHAB, ARHGDIB, CUL3, FSTL1, PCDH18, RAB8A, RPL6, SUPT16H, CEACAM1, PIN1, TPM4, ACOT7, LRPPRC, CLEC11A, C1R, HNRNPA2B1, PRSS2, DDX6, RPS14, RPL36A, MFAP4, C6, DDX21, NRP1, CNPY2, SRP72, TMEM40, THBS4, GUCA2A, LTBP1, PSMC3, NME2, MYLK, HBG2, SRP68, PRDX5, PSMB6, LRRC47, BUB3, COPS6, APOC2, HK3, TMEM132C, RASGRP2, PLXNB1, ECM1, CD248, NID1, KNG1, RAC2, TTLL12, INF2, TRAPPC3L, YWHAG, PATL1, MNDA, GAA, CR1, FKBP8, AXL, TGFBR3, RIOX1, PLCB3, DDX50, SELENBP1, NUTF2, SUGP2, IL33R, CCT7, PCK1, RNASE1, DNAJB1, ARPC1B, HNRNPUL1, TTC9C, CRHBP, FAH, OSBP, PTPN1, UNC13D, ITIH2, LDHA, EZR, MAPK1IP1L, PPA1, IFI16, LAMC1, RPRD2, PHB1, FKBP15, AHCY, RPL13A, HADHA, AOC3, VPS4B, USP14, PTPA, RPA1, TNC, TRIM28, PPP1CC, CDC5L, OMD, FN1, RPL35, MRPS31, SPTB, NPM1, TBCA, RPS11, PPIB, SDF4, SNX3, SELP, ACTN1, TGM3, SAR1B, ZG16, HSP90AB1, EPB41, CMPK1, LSR, CAPZB, RRP1B, CFB, CD226, ALDH1A1, QSOX2, EEF1B2, KPNB1, LY6G6F, AKR1A1, CNP, USO1, CPNE2, TUBA8, PICALM, EIF3M, PRRC1, UBE2L3, SERPIND1, LAMB1, LZIC, BST1, PYM1, HMGCS2, FGFBP2, VAPB, PRPF6, MAPRE2, STK4, HDLBP, ARCN1, SERBP1, RNASE4, CACYBP, QSOX1, DSP, SHMT2, SUB1, SIRPB2, ANTXR1, TOP2A, CA13, HFE, ROBO4, AZGP1, PSMA6, SERPINB1, APLP2, CFHR4, SAR1A, SNX2, HBQ1, PROZ, ARHGAP4, PSMB4, DSC3, AP1G1, EBI3, TRAP1, NSFL1C, TKT, PSMD10, ABHD14B, SECTM1, DNAJC7, PSMD2, DEK, RPL13, AGPS, EXOC6, MYEF2, PPP1R9B, ARF4, DOCK2, APOE, TJP2, AGXT, RAB35, MRC2, CRTAC1, ATXN10, SUGT1, CDH17, UBE2O, TGOLN2, ROCK2, CDK5RAP1, BLVRB, G3BP1, VPS13C, ST6GAL1, EBP, ACTN3, PUM1, GPT, HBB, ANGPTL3, INHBE, APOD, GGH, LDLR, GYPC, PSMB7, DPEP2, HPSE, COL14A1, YWHAZ, SEC23A, SPTAN1, FUBP3, NCK2, NUP54, LAT, LSM5, SNAPIN, CLEC3B, PSMB9, DPP4, TALDO1, ITLN1, CORO1B, EEF1D, ITGAL, PSMA1, UBTF, CGREF1, GSTM2, CTSB, DYNC1H1, B3GNT7, MYBBP1A, TNFSF13B, TRIM33, RO60, DNAJB11, HSPH1, THOP1, FGF21, PPP1R14B, TACC1, SDC1, FLNB, S100A8, MIF, RPE, CANX, MAN1A1, FBL, TNPO3, TPP1, EXT1, CAPZA1, PKHD1L1, CTSL, CELA3B, C16orf46, WARS1, UBE2H, ADGRG6, UPF1, ITGB1, NDRG2, FETUB, RPS18, GDI2, C8A, HSPA9, PLG, NAP1L4, FLNC, UGDH, MED17, PPM1A, CSTF1, CHTOP, NEGR1, OPA1, CADM1, MBNL1, CKM, MYOC, NUCLEOLIN, COL1A1, H4C1, BAX, PTPN12, ZNF207, STRBP, TPM1, CES1, ERAP1, FDFT1, RAB4A, GPLD1, ALPL, POU2F1, LGALSL, TEX264, NMI, SCFD1, SDK2, TRIP12, GOT2, SETD1A, TIMD4, ACTN4, RNASE2, PROC, SLC38A10, SRSF3, DUSP3, PI16, AGT, GOT1, GRAP2, HARS1, PPP1R7, CNPY3, ACY1, GANAB, RPIA, CCT8, HEG1, PSTPIP2, CDA, APOA5, PSMC6, PVR, RFC5, CD109, WDR44, LTA4H, HLA-C, TIA1, FGL2, SBSN, DSTN, RCC2, OTC, FBXO7, PECAM1, FAM20A, ENG, RACK1, MB, CUTA, UBA3, SOD3, RAB5C, OSMR, SPARCL1, PPBP, FGA, CARS1, CDH13, PFKP, UGGT1, B2M, GSTP1, SPARC, NOP58, NUDT5, UQCRC2, PEBP4, SF3A1, MADCAM1, TIMP1, SCCPDH, SRI, SEC14L4, GLRX, AGA, DDX46, FAT1, CCL18, ITGA4, SCGB1A1, GXYLT1, DDX24, GPI, COPS7A, PKLR, ATRN, RECK, MPP1, GP5, SNCA, C2, CNTN4, NECTIN1, ITGB2, GALNT7, ANPEP, C1QTNF3, RPL27A, LRP1, DNAJC13, RPS16, SPTBN1, FBLN1, UROD, ADAM9, XRCC6, ATAD3A, PVALB, PSMB10, JUP, MTPN, ETF1, ATIC, ARHGAP6, COPS4, KMT2A, CPM, MMRN1, KIT, ARHGAP45, CD14, CELF1, NELL2, MGAT1, ILK, PGM2, HINT1, ALCAM, MARCO, PDCD6, RARRES2, RETN, STIP1, RAVER1, MTDH, PTBP1, APPL2, GBF1, CSPG4, KIF11, PCDH12, ICAM2, PDIA3, HACD3, SAA1, PCBP1, FGFR1, H1-2, GSTK1, ITGA5, GATAD2A, RAB2B, TEK, LGALS3BP, PSAP, HSPG2, CDHR2, HBA1, DNAJA1, IL1RAP, CARHSP1, SERPINF1, HAO1, FMNL1, SNU13, HBM, DMBT1, CAST, SERPINA5, CSF1, LILRA2, RAP1B, PFDN4, GORASP2, CFL1, APP, ATP5F1C, TPM3, CHI3L1, PRSS8, LCP1, CBX3, EIF4G2, BCLAF1, CRLF3, TUBGCP3, MCM6, MUC5B, OXCT1, OGN, EIF6, PFDN2, PTPRZ1, S100A11, RAB14, ANXA4, C1QC, NAMPT, SH3GLB1, FABP4, APOA2, F5, TREML1, TIMM50, CD84, SPAG1, CROCC, ERP29, AZU1, NHERF1, VCAM1, EIF3J, AARS1, ITGAM, BNIP2, PDIA4, CCT5, SMC1A, COL6A3, GAPDH, NID2, CCT2, HPD, HMOX1, ADAM17, MEGF9, BLVRA, PDLIM1, THRAP3, LOXL3, MINPP1, PLD4, SRPRB, CBLN4, IL1RN, THBS1, OGT, ARPC5, PROCR, METAP1, OPCML, FLOT1, ESAM, CPSF2, LILRA5, KDM5B, SEZ6L2, OSCAR, RFC3
